Paper: PMC9673436
Source: Rummagene, which extracts columns of genes from supplementary tables. Genes are given as human symbols even where the study used another organism, and not in the table's order.

Column: 12883_2022_2921_MOESM6_ESM.xlsx-Sheet1-Gene
Caption: located in 24 genes, occurring more frequently in MUC12, FOXO3B, and MAP2K3 (Supplementary Table **5**)  Additional file 6: Supplementary Table 5
Genes (24): CNTNAP3, CYP4F12, FMN1, FOXO3B, GNAS, IRX5, LY6G6D, MAP2K3, MRPS18A, MUC12, MUC16, MUC17, NBPF12, NOSTRIN, OR2V1, OR51A4, PIGV, RGPD3, RGPD4, TOM1L1, WASHC2C, ZDHHC11B, ZNF208, ZNF705G

Column: 12883_2022_2921_MOESM17_ESM.xlsx-Sheet1-Gene
Caption: total, where 4 are missense and 2 are frameshift variants (Supplementary Table 15). Finally, **16**  Additional file 17: Supplementary Table 16
Genes (140): A2ML1, ABAT, ABCC1, ABCC6, ACADM, ACOX1, ADAMTS17, ADIPOQ, AHSG, ALDH1A2, ALMS1, ATP1A3, ATP6AP1, BDH1, BMP1, BMPR2, BRCA2, CACNA1A, CASP10, CCDC40, CCDC50, CCDC88C, CD3G, CHCHD10, CHM, CHRNE, CHST6, CLCN2, CLDN1, CLDN16, CLIC6, COL11A2, COL4A5, CRPPA, DNA2, DNAH5, DRC9, DSG4, DTNA, DVL3, EHHADH, EIF2B5, EIF4G1, ELN, EML5, EPHB3, EVC, EYA4, F5, FASTKD2, FBN1, FGFR2, FKBP10, FLT4, FLVCR1, FOXR1, GABBR2, GDF6, GFI1, GRIN1, GSAP, HAO1, HDAC4, HNF4A, HOXD10, HYLS1, IARS2, IGF2BP2, INF2, INSR, KIF1A, KIF1B, KLHL40, LAMP2, LIPA, LMX1B, LRPPRC, MAGEF1, MCM4, MCPH1, MEFV, MMAB, MMUT, MOSPD2, MRPL3, NCF1, NFIA, NLRP7, NOTCH1, NRXN1, NSD1, OPA1, OR6B3, PAK3, PDHB, PECAM1, PHKA1, PKHD1, PLS3, POLE, PRDM16, RAB27A, RELN, RNF168, RPL13A, RTTN, RUBCN, RYR1, RYR2, SEC23B, SERPINE1, SESN2, SGCD, SLC25A26, SLC25A38, SLC30A5, SNAP29, SNCA, SP7, SPAST, SPINK5, SPTAN1, SPTB, STAC3, STXBP2, SYNE1, TBCCD1, TBCE, TECTA, THPO, TMPRSS15, TP63, TPP1, TRPM4, TUBA1A, TXNRD2, UBE3B, VPS8, WRN, ZNF750

Column: 12883_2022_2921_MOESM4_ESM.xlsx-Sheet1-Gene
Caption: deleterious by the SIFT predictor, mainly in genes MUC17, MUC12, and GOLGA6L2 (Supplementary Table **3**)  Additional file 4: Supplementary Table 3
Genes (54): ACSF2, ALOXE3, CAPN14, CDON, CEACAM1, CNTNAP3, CYP4F12, CYP4F3, EXOC5, FAM120B, FMN1, FOXO3B, GARIN1B, GNAS, GOLGA6L2, GYPA, HLA-B, HLA-C, IRF1, IRX5, KCNMB3, KIR3DL3, KLRC3, KRTAP2-1, LY6G6D, MAP2K3, MRPS18A, MUC12, MUC16, MUC17, NBPF12, NOSTRIN, OR2T34, OR2V1, OR51A4, OR52N1, OR52P1, PIGV, RGPD3, RGPD4, RHD, SLC9C2, SULT1A1, TBC1D26, TFG, TOM1L1, TUBB8B, UPB1, VNN2, WASHC2C, ZDHHC11B, ZNF208, ZNF492, ZNF705G

Column: 12883_2022_2921_MOESM13_ESM.xlsx-Sheet1-Gene
Caption: 10. 99 variants were classified as deleterious by the SIFT, mainly in the genes MUC**12**  Additional file 13: Supplementary Table 12
Genes (51): ACAP2, ADGRE2, ANKRD36, ATP13A4, ATPSCKMT, BEAN1, CEACAM21, CLCN2, DNAJB11, EHHADH, FAT4, FBXW10, FETUB, FOXD4, FUT5, FYTTD1, GGTLC2, GMNC, HLA-A, HLA-B, HSPA6, HTR3D, HYDIN, INF2, KRTAP10-4, KRTAP10-6, KRTAP4-9, LPP, MAGEF1, MAP2K3, MEGF6, MEGF8, MELTF, MUC12, MUC20, MUC3A, MUC4, NBPF12, NPIPB15, NPIPB6, OR51A4, OR51B5, OR5D14, OR8B2, PRR20G, RTP1, RTP4, RUBCN, TMEM44, VCX2, ZDHHC11

Column: 12883_2022_2921_MOESM11_ESM.xlsx-Sheet1-Gene
Caption: 16 inframe insertions, 8 inframe deletions, distributed in 323 genes, most often in MUC4, LOC**10**  Additional file 11: Supplementary Table 10
Genes (30): CHMP1A, CHMP4A, CNOT2, CNTNAP3, CRBN, CSF2RA, DLG1, ESPN, FLT4, GGTLC2, GLS2, GUCY1B1, HLA-B, HTR3D, ICE2, LHFPL5, MBP, NLRP14, NPIPB7, OR2T35, PDE6B, PEX5, RIMBP3, TCEAL4, TPSAB1, UBXN11, WDR27, ZDHHC11, ZNF626, ZNF714

Column: 12883_2022_Article_2921.nxml--HLA_alleles
Caption: The HLA typing, obtained for a **1**  HLA typing of the discordant monozygotic twin pair for NT1 with 1,000-fold deep coverage sequencingHLA-AHLA-BHLA-CHLA-DPA1HLA-DPB1HLA-DQA1HLA-DQB1HLA-DRB1HLA-DRB3HLA-DRB5
Genes (10): HLA-A, HLA-B, HLA-C, HLA-DPA1, HLA-DPB1, HLA-DQA1, HLA-DQB1, HLA-DRB1, HLA-DRB3, HLA-DRB5

Column: 12883_2022_2921_MOESM10_ESM.xlsx-Sheet1-Gene
Caption: In the affected twin, 421 loci have DVMTs with moderate impact (3**9**)  Additional file 10: Supplementary Table 9
Genes (286): ABCF2-H2BK1, ABLIM3, ACAP2, ACSM2B, ADAMTS17, ADGRE2, ADIPOQ, AGAP3, AHR, AHSG, AKR7L, ANKRD36, AP2M1, AQP12B, ARG1, ARMC3, ARMCX4, ATP13A4, ATP13A5, ATP1A3, ATPSCKMT, BAG6, BDH1, BDP1, BEAN1, C1QTNF9B, C1orf94, C3orf70, CAMTA2, CCDC144A, CCDC40, CCDC50, CCDC51, CD99, CEACAM21, CEACAM3, CEL, CEP170, CHCHD10, CHM, CHMP1A, CHRD, CHST13, CIMIP6, CLCN2, CLIC6, CLPSL1, CNTNAP3B, CPN2, CSF2RA, CTU2, CWC22, CYP2D7, CYP4F12, DGKG, DNAJB11, DSG4, DSPP, EEF1AKMT4, EEF1AKMT4-ECE2, EHHADH, EIF2B5, EIF4G1, EIF4G3, ETS2, F5, FAM47C, FAT2, FAT4, FBXW10, FCGBP, FCGR3A, FCN1, FCRL5, FETUB, FHAD1, FLYWCH1, FOXD4, FRMPD2, FUT3, FUT5, FYTTD1, GABBR2, GALNT8, GGTLC2, GMNC, GOLGA6L7, GOLGA8A, GOLGA8M, GP5, GPAM, GPRIN2, H1-1, HAUS3, HLA-A, HLA-B, HLA-C, HLA-F, HR, HRCT1, HRG, HSPA6, HTR3C, HTR3D, HTR3E, HYDIN, IFITM3, IL9R, INF2, KCNJ12, KCP, KDM4E, KIAA1755, KIF14, KIR3DL3, KLRC2, KNG1, KRTAP10-4, KRTAP10-6, KRTAP4-5, KRTAP4-8, KRTAP4-9, KRTAP9-1, LAMA2, LAMA4, LAMTOR5, LIAT1, LILRB1, LMLN, LOC102724877, LOC105377805, LOC112267897, LPP, LRRC23, LSG1, MAGEF1, MAP2K3, MAP9, MAPKAPK2, MCPH1, MEGF6, MEGF8, MELTF, MICAL2, MMP14, MSGN1, MUC12, MUC13, MUC17, MUC19, MUC2, MUC20, MUC3A, MUC4, MUC5B, MXRA5, MYEOV, MYO18B, MYT1L, NACA, NACAD, NBPF11, NBPF12, NCOA6, NGF, NOTCH2NLC, NPIPB15, NPIPB6, NRK, NUTM2F, OBP2A, OOEP, OPA1, OR10G9, OR1E2, OR1S1, OR2T12, OR2T27, OR2T8, OR51A2, OR51A4, OR51B5, OR51Q1, OR52B6, OR5D14, OR8B2, OR9G1, PABIR3, PARL, PCDH8, PCDHB10, PDILT, PECAM1, PEX5, PGC, PIGZ, PINLYP, PKD1, PKHD1, PLCE1, PLEKHG3, PMS2, POTEJ, PPP2R3A, PRAMEF10, PRAMEF2, PRAMEF4, PRKX, PRNP, PRR20G, PRSS51, PYDC2, RBFA, RFPL2, RFPL4A, RGPD1, RGPD4, RHCE, RNF151, RNF168, RTP1, RTP4, RUBCN, SAA1, SCARB2, SCN2B, SCYGR1, SENP2, SERPINI2, SESN2, SHLD3, SIRAL2, SLC4A7, SMCO1, SORD, SPATA31E1, SPEF2, SPG7, STON2, STYXL2, SULT1A1, TATDN2, TBCCD1, TBCE, TCAF2, TCHH, TERF2IP, TEX13C, TFG, TM4SF19, TMEM44, TMPRSS4, TNK2, TPRG1, TPSB2, TPSD1, TTYH2, TUBA1A, TUBA3E, TUBB8B, TXNDC2, UNC93A, USH1C, UTS2B, UTS2R, VAC14, VCX2, VEPH1, VPS8, VSIG10L2, VWA5B2, VWDE, WASHC2C, WDR53, YBEY, YEATS2, ZBED4, ZDHHC11, ZDHHC11B, ZFHX4, ZIM3, ZNF316, ZNF492, ZNF587B, ZNF626, ZNF778

Column: 12883_2022_2921_MOESM5_ESM.xlsx-Sheet1-Gene
Caption: GOLGA6L2 (Supplementary Table 3). The PolyPhen predictor, on the other hand, identified as damaging, **4**  Additional file 5: Supplementary Table 4
Genes (37): CNTNAP3, CYP4F12, FHAD1, FMN1, FOXO3B, GNAS, GOLGA6L2, GYPA, HLA-A, IRX5, KRTAP2-1, LRRCC1, LY6G6D, MAP2K3, MRPS18A, MUC12, MUC16, MUC17, MUC3A, NBPF12, NBPF26, NOSTRIN, NPIPB11, NPIPB6, OR2V1, OR51A4, PIGV, PRB4, RGPD3, RGPD4, SIMC1, TOM1L1, WASHC2C, ZC3H4, ZDHHC11B, ZNF208, ZNF705G

Column: 12883_2022_2921_MOESM2_ESM.xlsx-Sheet1-Gene
Caption: (232 missense variants, 6 inframe insertions, 6 inframe deletions). These variants are distributed over **1**  Additional file 2: Supplementary Table 1
Genes (166): ABCA7, ACAN, ACSF2, AHNAK2, AK9, ALOXE3, ANKRD36C, ANO9, ARHGAP26, BAIAP2L2, BPIFB4, BRME1, BTNL3, CAPN14, CCDC157, CDHR1, CDON, CEACAM1, CEACAM5, CEL, CFHR1, CHGB, CHMP1A, CNTN5, CNTNAP3, CNTNAP3B, COL23A1, CPS1, CRADD, CYP4F12, CYP4F3, DCAF8L2, DMAC2L, DOCK4, DRD4, DSC3, DUSP22, EFHC2, ENDOV, EP400, EPHA10, EXOC5, EXOSC9, FAM120B, FAM153A, FAM186A, FCGBP, FEZ2, FH, FHAD1, FMN1, FOXO3, FOXO3B, FRG2C, FSCB, GARIN1B, GNAS, GOLGA6A, GOLGA6L2, GOLGA8K, GOLGA8M, GPRIN2, GSTA2, GYPA, GYPE, HERC2, HLA-A, HLA-B, HLA-C, IGSF8, INTS15, IRF1, IRX5, KCNJ18, KCNMB3, KIR3DL1, KIR3DL3, KLRC3, KRTAP2-1, KRTAP3-2, KRTAP4-11, KRTAP4-12, KRTAP4-9, KRTAP9-6, LCE1F, LOC105377805, LRRC37A, LRRCC1, LVRN, LY6D, LY6G6D, MAGEA1, MAGEC1, MAGEC3, MAP2K3, MNX1, MRPS18A, MUC12, MUC16, MUC17, MUC2, MUC3A, MUC5AC, NBPF12, NBPF26, NBPF3, NCEH1, NOSTRIN, NPIPB11, NPIPB15, NPIPB6, OR2T34, OR2T8, OR2V1, OR51A4, OR51Q1, OR52I1, OR52N1, OR52P1, OR8U1, PARP4, PIGV, PKD1L1, PLIN4, POM121C, POTEC, POTEJ, PPP2R3B, PRAMEF10, PRAMEF13, PRB4, RGPD3, RGPD4, RHD, RSPH10B2, RUBCNL, SCYGR2, SIMC1, SLC35G4, SLC9A3, SLC9C2, SLFN11, SPATA31A1, SPPL2B, SRGAP2C, SULT1A1, TBC1D26, TEX13D, TFG, TLR1, TMEM187, TOM1L1, TRIM61, TRMT9B, TUBB8B, UCKL1, UPB1, VNN2, WASHC2C, WEE2, ZC3H4, ZFYVE19, ZNF17, ZNF208, ZNF492, ZNF705G

Column: 12883_2022_2921_MOESM12_ESM.xlsx-Sheet1-Gene
Caption: variants, these are distributed in 53 loci (17 splice donor variants, 16 frameshift variants, **11**)  Additional file 12: Supplementary Table 11
Genes (83): ABCF2-H2BK1, ANKRD36, ATP13A4, ATPSCKMT, C1QTNF9B, C3orf70, CEACAM21, CEP170, CLCN2, CPN2, CYP4F12, DNAJB11, EHHADH, FAT2, FAT4, FBXW10, FCN1, FETUB, FOXD4, GALNT8, GGTLC2, GPAM, HLA-A, HLA-B, HLA-C, HSPA6, HTR3D, HYDIN, IFITM3, INF2, KIF14, KRTAP10-4, KRTAP10-6, KRTAP4-9, LMLN, LPP, MAGEF1, MEGF6, MEGF8, MELTF, MUC12, MUC17, MUC20, MUC3A, MUC4, MYEOV, NBPF12, NCOA6, NGF, NPIPB15, NPIPB6, OBP2A, OR1E2, OR2T27, OR51A4, OR51B5, OR5D14, OR8B2, OR9G1, PCDH8, PIGZ, RGPD1, RGPD4, RTP1, RTP4, SENP2, SERPINI2, SESN2, SMCO1, SULT1A1, TERF2IP, TFG, TM4SF19, TMEM44, TPRG1, TPSB2, TUBA1A, TUBB8B, USH1C, VCX2, YEATS2, ZDHHC11, ZNF316

Column: 12883_2022_2921_MOESM7_ESM.xlsx-Sheet1-Gene
Caption: A total of **6**  Additional file 7: Supplementary Table 6
Genes (30): BDNF, CACNA1C, CCR3, CHKB, CLOCK, CSF3, DNMT1, EIF3G, FAM3D, HCRT, HCRTR2, HLA-B, HLA-DQA2, HLA-DRB1, ICOS, IL10RB, NFATC2, P2RY11, POLE, POMT1, PPAN, PPAN-P2RY11, PREX1, SCP2, TEAD4, TNFRSF1A, TNFRSF1B, TRIB2, UBXN2B, ZNF365

Column: 12883_2022_2921_MOESM15_ESM.xlsx-Sheet1-Gene
Caption: genes associated with NT1, notably in HLA-B, CACNA1C, HLA-DRB1, SCP2, and NFATC2 (Supplementary Table **14**)  Additional file 15: Supplementary Table 14
Genes (29): ATXN3, BDNF, CACNA1C, CCR3, CHKB, CLOCK, CPT1B, DNMT1, FAM3D, GFAP, GHRL, HCRTR1, HCRTR2, HLA-B, HLA-DPB1, HLA-DQA2, HLA-DRB1, ICOS, IGFBP3, IL10RB, MOG, NFATC2, POLE, PREX1, SCP2, TEAD4, TNFRSF1B, UBXN2B, ZNF365

Column: 12883_2022_2921_MOESM3_ESM.xlsx-Sheet1-Gene
Caption: In the unaffected twin, **2**  Additional file 3: Supplementary Table 2
Genes (31): ANKRD36, ARHGAP26, BAIAP2L2, C2CD3, CDCA2, CEP170, DCAF15, FAM20C, FRG2C, HLA-A, HLA-B, KMT2C, LGALS9B, MAP2K3, MROH2B, NTNG2, ODF1, OR2T35, OR2T7, PRB1, RAX2, RBM6, TCF25, TEKTIP1, THAP6, TMPRSS6, TPTE, VPS35L, XAF1, ZDHHC11B, ZNF77

Column: 12883_2022_2921_MOESM9_ESM.xlsx-Sheet1-Gene
Caption: A total of 6**8**  Additional file 9: Supplementary Table 8
Genes (90): ACADSB, ANG, AP5Z1, AQP2, ARFGEF2, ASL, ATM, BMP1, BRCA1, CACNA1A, CDH3, CDON, CEL, CHRNG, COL6A3, CTU2, CYP4V2, DCAF15, DCLRE1C, DIAPH1, DOK7, ECHS1, ESPN, EVC, FAM20C, FANCC, FBN2, FGA, FLNA, FLNC, FLT4, FMN1, FRMD7, GJA3, GLI2, GRIN2A, HERC2, IL17RA, INF2, INSR, IRS4, KANSL1, KCNMB3, KCNQ3, KCNT1, KIF7, KMT2C, LAMA4, LAMP2, LIPC, LRPPRC, LYZ, MED12, MLXIPL, MNX1, MPC1, MSH6, MYH7, NDRG1, NDUFA10, PDHA1, PIGV, POLR2A, POMT2, POT1, PRDM16, PRICKLE2, PTCH1, REEP1, RPGR, RYR1, SC5D, SCN10A, SCN5A, SCN8A, SEC63, SLC19A3, SLC25A26, STX11, STX16, SYN1, TCTN3, TMEM126B, TMPO, TMPRSS6, TPM3, TSHZ1, UBE4A, WFS1, ZNF711

Column: 12883_2022_2921_MOESM14_ESM.xlsx-Sheet1-Gene
Caption: arranged in 42 genes, and more frequently in HLA-A, MUC20, and MUC4 (Supplementary Table **13**)  Additional file 14: Supplementary Table 13
Genes (39): ANKRD36, ATP13A4, ATPSCKMT, CEACAM21, CLCN2, DNAJB11, FAT4, FBXW10, FETUB, FOXD4, GGTLC2, HLA-A, HSPA6, HTR3D, HYDIN, INF2, KRTAP10-4, KRTAP10-6, KRTAP4-9, LPP, MAGEF1, MEGF6, MEGF8, MELTF, MUC12, MUC20, MUC3A, MUC4, NBPF12, NPIPB15, NPIPB6, OR51A4, OR51B5, OR5D14, OR8B2, RTP1, TMEM44, VCX2, ZDHHC11
